Paper: PMC10009168
Source: Rummagene, which extracts columns of genes from supplementary tables. Genes are given as human symbols even where the study used another organism, and not in the table's order.

Column: Table_1.xlsx-Sheet1-Gene_Symbol
Caption: (15, 16), including glycolysis, fatty acid oxidation, pentose phosphate pathway, and glutamate metabolism ( **Table S1**)  Click here for additional data file
Genes (274): AAAS ACAA1 ACAA2 ACACA ACACB ACAD10 ACAD11 ACAD8 ACAD9 ACADL ACADM ACADS ACADSB ACADVL ACAT1 ACAT2 ACBD3 ACBD4 ACBD5 ACBD6 ACBD7 ACLY ACOX1 ACOX2 ACOX3 ACOXL ACSBG1 ACSBG2 ACSF2 ACSF3 ACSL1 ACSL3 ACSL4 ACSL5 ACSL6 ACSM1 ACSM2A ACSM2B ACSM3 ACSM4 ACSM5 ACSS1 ACSS2 ACSS3 ADPGK ALDH18A1 ALDH5A1 ALDOA ALDOB ALDOC AWAT1 AWAT2 BPGM CLYBL CPT1A CPT1B CPT1C CPT2 CYP2A13 CYP2A7 CYP2B6 CYP2D6 CYP2F1 CYP2J2 CYP4A11 CYP4A22 CYP4B1 CYP4F11 CYP4F12 CYP4F2 CYP4F22 CYP4F3 CYP4F8 CYP4V2 CYP4X1 CYP4Z1 DECR1 DECR2 DERA DGAT1 DGAT2 DGAT2L6 DLAT ECH1 ECHDC1 ECHDC2 ECHDC3 ECHS1 ECI1 ECI2 EHHADH ELOVL1 ELOVL2 ELOVL3 ELOVL4 ELOVL5 ELOVL6 ELOVL7 ENO1 ENO2 ENO3 ETFA ETFB ETFDH FA2H FAAH FAAH2 FADS1 FADS2 FADS3 FAR1 FAR2 FASN G6PD GAD1 GAD2 GADL1 GAPDH GAPDHS GCK GCKR GLS GLS2 GLUD1 GLUD2 GLUL GNPDA1 GNPDA2 GOT1 GOT2 GPI GPT H6PD HACL1 HADH HADHA HADHB HK1 HK2 HK3 HKDC1 KYAT1 LDHA LDHB LIPC LIPF LIPG LIPH LIPI LIPJ LIPK LIPM LIPN LPL MCAT ME1 ME2 ME3 MECR MGLL MLYCD MTTP NDC1 NUP107 NUP133 NUP153 NUP155 NUP160 NUP188 NUP205 NUP210 NUP214 NUP35 NUP37 NUP42 NUP43 NUP50 NUP54 NUP58 NUP62 NUP85 NUP88 NUP93 NUP98 OAT OLAH OXSM PDHA1 PDHA2 PDHB PDHX PECR PFKFB1 PFKFB2 PFKFB3 PFKFB4 PFKL PFKM PFKP PGAM1 PGAM2 PGAM4 PGAM5 PGD PGK1 PGK2 PGLS PGM1 PGM2 PGM2L1 PGM5 PGP PHYH PHYHD1 PKLR PKM PLPPR2 PNLIP PNLIPRP1 PNLIPRP2 PNLIPRP3 PNPLA1 PNPLA2 PNPLA3 PNPLA4 PNPLA5 PNPLA6 PNPLA7 PNPLA8 POM121 POM121C PPP2CA PPP2CB PPP2R1A PPP2R1B PPP2R5D PRKACA PRKACB PRKACG PRPS1 PRPS1L1 PRPS2 PYCR1 PYCR2 PYCR3 RAE1 RANBP2 RBKS RIMKLA RIMKLB RPE RPEL1 RPIA SCD SCD5 SCP2 SDR39U1 SDR42E1 SDR9C7 SEC13 SEH1L SHPK SLC2A1 SLC2A2 SLC2A3 SLC2A4 SLC2A5 TALDO1 TECR TKT TKTL1 TKTL2 TPI1 TPR
